Paper: PMC12284158
Gene lists read by software from the paper's tables and supplementary files (Rummagene). Names were converted to human gene symbols, whatever the organism studied; row order is not kept.

Column: 41598_2025_Article_11577.nxml-Table_1-Gene
Genes (7): ACSL4, BCL2, GPX4, ACTB, SLC7A11, FTH1, TP53
